Paper: PMC3998980
Source: Rummagene, which extracts columns of genes from supplementary tables. Genes are given as human symbols even where the study used another organism, and not in the table's order.

Column: pone.0095527.s002.xlsx-Feuil1-Supplemental_table_S1_Differentially_expressed_genes
Caption: **table S1**  List of differentially expressed genes following MOF consumption for 8 weeks.(XLSX)  Click here for additional data file
Genes (704): MYO5B, LOXL2, ALPK3, PDZD9, MED14, PRDX1, GFOD1, SMPD4, SAMD13, CHST10, NOL10, ADIPOR2, CFAP97D1, LRRC2, AP3S1, TCAIM, ZSCAN5C, ATP13A1, BTBD8, H2AC6, TMEM204, NRDE2, OR6T1, CSTPP1, ZNF354B, ODF4, MAB21L4, BHLHE22, GCNT7, MAN2C1, RAP2C, TIMMDC1, BSDC1, JOSD1, PLAA, MESP2, RAN, H2AZ2, SLC40A1, TMEM165, DHCR7, PHTF2, CHRD, LACTB2, PKD2L1, NAGA, PABPC3, HOPX, GLYATL3, BAZ1A, GIMAP1, MYO1A, H4C15, NPB, ANXA2R, CHKB, HIF1A, TPD52L3, ARMS2, LIG1, DPF3, PLEKHG2, SLC11A2, WASHC1, ALS2, ASXL2, PTP4A1, ROR2, WDHD1, RRS1, CCN2, GRHL3, OR3A3, SUSD1, MRPS18C, PDHA1, DIPK1A, RPS26, MLC1, CCDC102B, SFTA2, H3C12, HOOK2, UBXN1, CARD11, TNXB, COXFA4L3, BZW2, ZNF608, PIEZO1, MYOD1, NT5C1B, AMBP, H2BC18, PLAAT5, GTF2A2, ECHS1, CNKSR2, IGSF1, OR1M1, SPMIP10, QRFP, SLC17A9, PLAAT3, MCF2L2, MUCL3, PRR27, BTN3A1, RGS5, FUCA2, EIF4EBP2, PDC, SYNGR3, ZNF658, KCNS3, RPL18, PCNX1, SLK, ATP5ME, CCDC107, PSMG4, MAP3K20, ECHDC2, TENM1, MRPL4, ING3, ADGRB2, MUL1, C8orf82, KXD1, PIH1D1, ATP2B3, ABCB11, MS4A4A, ZBTB22, WDR82, PYM1, SLC50A1, PHF19, LANCL3, POGK, ZCCHC18, PILRB, TSPAN15, GPS2, PLA2G10, STXBP6, PROZ, LHX3, DAP3, TTC39C, EEF1B2, CYP2E1, IGFBPL1, ZCWPW2, GPR88, SH3KBP1, EPHA5, PTPN1, AGO1, DYNLT4, CD99L2, SP3, RNF14, H4C8, KRTAP12-2, POLE2, SGSM2, IFNLR1, DIO3, FSCN2, CCDC138, NXPH1, MICAL3, TCAF2, ADAD2, ACAP3, ANGPTL2, ZNF419, MCFD2, ZNF71, TP53TG3, CFAP65, TACO1, SERPINA4, OR51Q1, SLC22A5, NECAP2, USF3, PPIA, KLF5, MMD2, ZNF266, MPC1, CD19, KRTAP19-4, ZNF770, TRIM55, MTMR11, DIRAS1, SNURF, CRYZL1, GOLGA6L2, HBP1, CTNND2, ARFGEF3, DPY19L4, GJC3, CCDC7, HMGCLL1, DNAJC9, NXPE1, RPL24, BAG1, CLEC12A, BLTP3B, HMGCS2, KCNJ6, DCHS2, ZNF74, PPIL4, GEMIN7, TFEB, RASAL2, ST6GALNAC5, MRPL16, RAD9B, HOXD9, RPN2, KRTCAP2, TRAF3IP3, MPV17, NNMT, MORF4L2, RING1, SUCLA2, ALX1, MRPL11, PBDC1, AKAP12, CNBD1, NLGN1, PPP4C, C3orf22, NIT2, ABCD3, CYP2R1, TMEM201, ACOT1, NME2, ASAP3, ZFYVE26, KIDINS220, OBP2A, KATNIP, OR2C1, GGACT, DRC7, GJA8, EMC2, FAM43B, FUT3, CYB561D2, TTPAL, SOX18, F8A1, TERF2, TXNRD3, ZNF423, GAPT, NDOR1, ZNF280C, OR4Q3, RNF139, LRRIQ1, PLAUR, SSC4D, CALN1, MYL10, CADM4, WDR87, VN1R3, FMN1, ATP5MC3, MAP7D1, FRMD5, KNTC1, GID8, SUMO3, TNRC6C, RRP8, CTNNAL1, TRIL, PTPRM, RPS4Y1, DR1, GNA13, SIN3B, C2CD2L, MYDGF, C16orf46, CD244, FAM193B, HLA-DOA, MEF2B, KLK2, H2BC3, EPHB4, TRIQK, H2BC9, ZSCAN9, COX4I1, WDR24, TMEM126A, ZMIZ2, VWA5A, PLSCR5, MRTFA, SYNPO, MICA, HS3ST3B1, VAC14, RHOT2, COMTD1, DNAAF1, TRPC6, PTPN7, NAGLU, GPR101, HMGA2, SZRD1, SELENOP, H2AC21, NCR3, PLCB4, CDX4, PPP1R3C, BRF1, SLX9, TMEM254, MSMO1, CLDN16, NEURL1, PHYHIP, HS6ST3, LAMA4, SERF1B, GLDN, VMA22, CCDC142, PI4KB, PEX14, SACK1H, ZNF442, APH1A, ZFAND2B, FLRT2, SCN2A, CNNM2, JDP2, NANOG, DAZAP2, LYRM9, EOLA2, SESN3, GOLM2, KIT, RNF34, GPR32, HEXIM1, SEH1L, CTAGE4, SULT1A4, MYO5C, GINM1, TMEM120B, PLCH1, DUSP12, TBC1D32, AJAP1, AMMECR1, CFAP47, P4HB, SLCO1B1, TMEM240, TSBP1, ZNF343, S100A13, ZFAND2A, ERAP1, PHB1, TMEM45B, TCF15, C1QTNF1, UBE2A, TAAR5, RASSF4, OR4C46, AVIL, FTHL17, VTN, ARSK, CCNH, LIN37, DDX20, IGFBP5, OSGIN2, TRIM35, FOXP1, ASPNAT, THRA, VWA3A, DELE1, TAF5L, TXLNA, POLR2G, MCTS1, PPHLN1, CDC20B, SSU72, VPS36, TOR3A, TUBGCP6, SNAI1, DUSP1, CLCNKB, VPS16, CCDC6, MPP2, TEX13A, SIVA1, KCNT2, TGFA, KRABD3, ZMYM3, OR8K1, TMEM150C, ACSM4, OSBPL11, ETV1, RGS10, COMMD4, CRHR1, FOXO3, TAPBP, VWC2, C2orf69, SMARCAL1, NCR1, RXFP1, CLDN22, FMO5, TAS2R50, CFAP141, KLHL8, IL17RA, GNRH2, MCF2, DEFB113, PDLIM5, RPS16, AMPD2, BRWD1, KCNC2, MAN1B1, SDC2, ANAPC1, RAB5A, EGLN1, MBIP, B3GALT2, SHTN1, HNRNPH2, IL2RB, APLN, OR51I2, SCARB1, STIL, LPCAT4, NSMAF, KDM5C, CAPZA1, RECQL4, IL2, TOR1AIP1, C8orf58, MBD2, SPDL1, GCKR, RNF19B, RPL17, ARGLU1, OR51A2, PIDD1, RASGRP3, PRPSAP2, ZNF432, XBP1, ARHGAP12, NUMA1, FOXP3, FAM131A, GRIN2A, CASP2, PGA3, C22orf39, BARD1, IVNS1ABP, TSPAN13, ANKRD39, ACKR5, CDC42, KPNA2, ATPAF1, DOP1A, FERMT3, KRTAP9-9, ARMC10, PCSK7, SLC30A3, FBXO27, FBXL16, CCDC144A, NMNAT1, PIGS, HOXB2, MOCOS, CELA3A, APOB, OTUD5, MARCHF3, ALDH3A2, NDUFB6, F8A2, TCAF1, ITPA, NME3, TREX2, SBF1, ELK1, CCNB1, OR2H1, CSMD2, GSTM5, PPM1E, S100A11, AGO4, ELOA, INTS5, CXCL12, ATF6, ADNP2, ZFAT, RGS1, NFKBIA, PPP1R12A, CYB561D1, HOXC10, IGBP1, ITGA6, SERGEF, LAMC3, RSPH1, MLXIP, PRODH, TES, PSMA1, CLEC4E, FCN3, CHRNE, TRIM13, MAGEC3, DENND2C, ZNF529, RER1, TEX15, ENG, GYS1, GRIK4, FUNDC1, DIS3L2, EPX, CD58, H2AZ1, PDK3, CLIP4, PGGHG, SOBP, RPP25L, TIAL1, A1CF, RUMY4, RNF212, NT5C, PRSS12, MIA2, PDGFRL, TRPC4, RRAGA, TUBB2B, PRKD3, FOXF1, C3, RNASE10, MAGEB1, LSM6, SASH1, IP6K2, LRRC45, CBX1, LPL, BCAS2, NUP210, OR51G1, ZNF154, IRS4, GTF3C2, JAZF1, RASD1, CNPY2, TRIM63, PDIA5, INTS1, MORC2, WNT4, FBXO28, RPL30, GPR176, SLC18A2, PATL2, SCRIB, TSG101, PCDHGC4, MORN1, PLA2G2A, ME3, UNC5A, SAFB2, PLEC, CCNA1, SOX3, SLC6A15, ANXA7, C4orf46, DENND5B, OTUD1, CSHL1, KCTD5, TPR, TMED7-TICAM2, NECAB1, C11orf16, ZNF572, YPEL1, MT3, LILRB1, RTRAF, HOXC11, CASP10, ZNF671, ANXA13, MAGEL2, MRGPRX2, CARMIL2, FGFR4, SSBP4, KRTAP10-5, CCNE2, TBC1D9B, PDE11A, VWA5B1, SLFN12L, EIF4E1B, PCDH11X, DNMT3B, PLCL2, DDOST, HIVEP1, PI4KA, VRK2, HEPACAM, FZD5, GPAA1, RPS15, MRPL20, GDF3, SERPINA3, SEC13, INPP5F, PSMA2, OLIG1, ZNF229, TRIM47, AQP3, MCRIP2, DEDD, KRTAP13-2, LRWD1, FSTL4, STPG4, UMODL1, PRB4, QRSL1, KCNT1
